Source: Rummagene, which extracts columns of genes from supplementary tables. Genes are given as human symbols even where the study used another organism, and not in the table's order.

Genes (5): C2 C3 C4A C5 C6
Column: 405_2023_Article_8369.nxml-Table_5-SOT

Paper: PMC11065905
